Source: Rummagene, which extracts columns of genes from supplementary tables. Genes are given as human symbols even where the study used another organism, and not in the table's order.

Genes (9): ARG1, BRD4, CBL, CCR1, CCR3, CPA1, CPSF1, CPSF4L, CREB1
Column: 41375_2025_2519_MOESM1_ESM.pdf-1-AQP9

Genes (9): CSF3R, CXCR2, ELANE, ERG, EVI5, FGR, FLI1, FLT3, GFI1
Column: 41375_2025_2519_MOESM1_ESM.pdf-1-CSF3

Genes (9): GP1BA, GP1BB, HDAC2, HDAC7, HDAC9, HOXA10, HOXA4, HOXB2, ID3
Column: 41375_2025_2519_MOESM1_ESM.pdf-1-GFI1B

Genes (7): IL33, ITGA2B, ITGAM, ITGAX, KIT, MEF2C, MLLT10
Column: 41375_2025_2519_MOESM1_ESM.pdf-1-IL1B

Genes (9): NLRP3, PPARG, SET, SMAD1, SMAD3, SMARCA2, STAT3, TAL1, TLR4
Column: 41375_2025_2519_MOESM1_ESM.pdf-1-MYC

Genes (9): BCL2, BCL2L13, BCL2L14, CARD11, CCR6, CCR7, CD247, CD28, CD3D
Column: 41375_2025_2519_MOESM1_ESM.pdf-2-BAALC

Genes (9): CD4, CD47, CD5, CD7, CD79B, CD8A, CDH2, CHD3, CTLA4
Column: 41375_2025_2519_MOESM1_ESM.pdf-2-CD3G

Genes (9): CXCL2, CXCR3, CXCR5, CXCR6, EVL, HOXA2, HOXA6, HOXB3, HOXB8
Column: 41375_2025_2519_MOESM1_ESM.pdf-2-CXCL1

Genes (9): ICOS, IKZF1, IKZF3, IL5, IL7R, ITGAL, ITK, JAK1, LCK
Column: 41375_2025_2519_MOESM1_ESM.pdf-2-HOXB9

Genes (9): PDCD1, PIK3CB, PIK3CD, PTPRC, RAG2, RUNX3, SRC, STAT1, ZAP70
Column: 41375_2025_2519_MOESM1_ESM.pdf-2-LMO1

Genes (753): ACAT1, ACBD6, ACKR5, ACOT7, ACP3, ACP5, ACSL6, ACSS2, ACTR1B, ACVR1, ADAM11, ADAM30, ADORA3, AGRP, AGTRAP, AHCYL2, AIFM2, AJAP1, ALAS1, ALDH2, ALDH4A1, AMBRA1, AMFR, AMN1, AMOTL1, AMPD2, AMPD3, AMZ1, ANGPT1, ANGPT2, ANGPTL2, ANKRD39, ANKRD6, ANO10, ANO6, ANXA4, APEX1, APOBEC1, APOBEC4, APOC1, AQP1, AQP10, AQP9, ARAP3, AREG, ARG1, ARHGAP22, ARHGAP24, ARHGEF16, ARHGEF6, ARL9, ARRDC2, ARTN, ASIC3, ASPHD2, ASPRV1, ATF7IP, ATN1, ATP2C1, ATP6V0E2, ATXN7L1, AVL9, AXL, B3GNT8, B9D2, BANP, BAZ2B, BCAR3, BCL2L10, BIN2, BMF, BMP10, BMX, BNIP3L, BPIFA1, BRPF1, BST2, BTBD19, C10orf105, C11orf96, C21orf58, C2CD2L, C5AR2, C5orf24, C8orf88, CABLES1, CACNA2D4, CALM2, CAPG, CASP10, CAST, CAT, CBX3, CCDC12, CCDC125, CCDC149, CCDC97, CCL28, CCPG1, CCR3, CCSER2, CD300LB, CD58, CD59, CD63, CD82, CD83, CD93, CDA, CDC14A, CDC42BPA, CDC42EP3, CDC42EP4, CDH1, CDH5, CDK5RAP1, CDKL1, CDRT15, CDYL, CEBPE, CEBPG, CELF2, CERS6, CFB, CFLAR, CHLSN, CHM, CHPT1, CHRNA5, CHSY1, CILP, CITED4, CLCF1, CLDN10, CLDN15, CLDN4, CLEC11A, CLEC3B, CLEC4A, CLRN1, CLU, CMAS, CMIP, CNDP2, CNKSR1, CNOT12, CNTRL, COLGALT2, CPB2, CPED1, CPNE2, CPQ, CPSF1, CPSF4L, CRADD, CREB1, CREG1, CRTAC1, CRTC1, CSF1, CSF1R, CSF3, CSF3R, CSPP1, CTIF, CTNND1, CTSD, CTSZ, CTTN, CX3CR1, CYB561A3, CYB5D2, CYP27B1, CYP2J2, CYSTM1, CYTH1, DAP, DCLRE1B, DENND2D, DHCR24, DHRS9, DLG5, DMRTB1, DNAJA4, DNPEP, DOCK9, DOK4, DRG1, DSTYK, EDARADD, EDEM2, EDN2, EEF2K, EFNB1, EGFL7, EHD1, EIF4G1, ELMO1, ELN, EME1, ENDOD1, ENO2, ENPP3, ENSA, ENTHD1, ENTPD1, EPB41, EPDR1, EPHA2, EPS15, ERG, ERI1, EVA1C, EVC2, EVI5, EXD3, EXOG, EZR, F2RL2, FAIM2, FAM131A, FAM163B, FAM184A, FAM50B, FAM89A, FAXDC2, FBLN2, FBP1, FCER2, FDXR, FER, FFAR3, FGD2, FLOT2, FLT1, FN3K, FNBP1L, FOXP1, FTH1, FXYD2, FXYD5, GABRB3, GADD45GIP1, GALNT1, GALNT2, GALNT5, GAS2L1, GAS2L2, GFI1, GFI1B, GFOD1, GGACT, GHRL, GLB1, GLRX2, GLUL, GMPR, GNA12, GNB5, GNG12, GOLT1A, GOT2, GP1BB, GP9, GPIHBP1, GPLD1, GPR146, GPR37L1, GPR84, GPX3, GRAMD4, GRAP2, GRHL3, GRM4, GSTM5, GTF3C6, GYPC, HBD, HBG2, HBS1L, HCCS, HDAC7, HDDC2, HEPACAM2, HFM1, HIVEP3, HK1, HK2, HMBS, HNMT, HNRNPLL, HOXB2, HPN, HPR, HPS5, HPSE, HTR2A, HTR4, HTRA4, ICA1, ICAM2, ICAM4, IDE, IFNGR2, IFNL4, IFRD1, IFT70A, IGF2R, IKBKG, IL10, IL1B, IL1R1, IL20, IL21R, IL3, IL33R, INF2, INPP1, INPP5D, IQGAP2, IQSEC1, IQSEC2, IRGC, ISCA1, ISYNA1, ITGA2B, ITGAE, ITGAM, ITGAX, ITPKA, JDP2, JTB, KANK2, KCNE3, KCTD13, KCTD20, KDM2A, KDM4B, KDM6B, KHK, KIAA0040, KIF5B, KIFC3, KLC1, KRAS, KRT13, KRTCAP3, LAMB2, LAMB3, LAPTM5, LBR, LCLAT1, LDHD, LENEP, LEP, LGALS12, LHX6, LIMS1, LLGL2, LMO2, LMO4, LNPEP, LPIN2, LRFN1, LRG1, LRP2BP, LRRC61, LRRC8B, LRRC8C, LRRFIP1, LTBP1, LXN, LYL1, LYN, MAB21L3, MACROH2A1, MAN2A1, MAP1LC3B2, MAP1S, MAPK8, MARVELD1, MBNL1, MBNL3, MCF2L, MEF2C, MGAT1, MGAT3, MGST2, MICAL2, MIER2, MISO1, MLLT10, MLPH, MMP24, MMRN1, MNDA, MORC3, MPZL1, MRM1, MRO, MROH5, MRPL21, MS4A3, MS4A6A, MSH5, MTHFD1L, MTMR10, MTURN, MUTYH, MYC, MYEOV, MYG1, MYL9, MYO18A, MYO18B, MYO7A, NADK, NARF, NBEAL2, NCAPG2, NCF2, NCK2, NCKIPSD, NCOA4, NDE1, NDFIP1, NDST1, NECAB3, NEK3, NENF, NET1, NEU3, NFE2, NFIA, NFIC, NFIX, NFKBIZ, NFYB, NHSL1, NHSL3, NINJ2, NLGN3, NOSTRIN, NPR2, NR1H3, NR1I2, NR5A1, NRROS, NRTN, NSD1, NSFL1C, NT5C2, NT5M, NTMT1, NXF3, NXPE3, ODAD1, OIT3, ORAI3, OTOF, OXR1, P2RY1, PACSIN1, PACSIN2, PAFAH1B1, PAK2, PALLD, PAQR8, PARP6, PARVB, PATL1, PCDHGC5, PCM1, PDE11A, PDE1C, PDE4A, PDE4DIP, PDGFB, PDHA1, PDLIM1, PDS5A, PDZK1IP1, PEAR1, PFKFB3, PFKFB4, PGBD3, PGLYRP4, PHGDH, PHGR1, PICALM, PIGC, PIK3R3, PILRA, PISD, PITPNA, PLA2G2A, PLAGL1, PLAT, PLAU, PLEK, PLEK2, PLEKHA5, PLEKHA6, PLTP, PLXNC1, PMAIP1, PNP, POLR1B, POU2F1, PPAN, PPARG, PPCDC, PPEF2, PRDM8, PREX1, PRG2, PRR16, PRR5, PRX, PSD, PSEN2, PSMC5, PSMG1, PTGDR2, PTGR2, PTGS1, PTH2R, PTPN7, PTPRB, PWWP2B, PYGL, QDPR, QPRT, QTMAN, RAB11FIP1, RAB11FIP4, RAB27A, RAB27B, RAB37, RABGEF1, RAC2, RAD52, RAI14, RAPGEF2, RARRES2, RASGRP3, RASSF6, RAVER1, RBFOX2, RBM19, RBM47, RCBTB2, REM2, REPIN1, RGS3, RHD, RHNO1, RHOBTB2, RHOBTB3, RHOT1, RIMS3, RIN1, RLN3, RMDN1, RMI2, RNASE7, RNF145, RNF213, RNF220, ROCK2, RORC, RPAP1, RPS6KA1, RSPH9, RUSC1, RXRA, S100P, S1PR3, SAV1, SCGB1A1, SCRN1, SEC14L1, SEPTIN9, SERHL2, SERPINB1, SERPINB6, SERPINF1, SFXN4, SGK2, SH2D3C, SH3BP1, SH3PXD2A, SHC1, SHF, SHISA4, SHISA5, SIGIRR, SIGLEC8, SIK1, SIL1, SIRT5, SLC11A2, SLC12A4, SLC13A3, SLC14A1, SLC17A5, SLC19A1, SLC1A3, SLC1A5, SLC22A12, SLC25A25, SLC27A3, SLC29A1, SLC2A9, SLC36A1, SLC36A2, SLC37A1, SLC39A10, SLC39A8, SLC43A3, SLC44A2, SLC45A4, SLC4A8, SLC50A1, SLC6A9, SLC7A8, SMAD3, SMAP2, SMARCA2, SMIM10, SMIM12, SMIM3, SMS, SNAP23, SNAPIN, SOX6, SPATA9, SPINT2, SPRED2, SPTA1, SPTBN4, SPTSSA, SRGN, ST3GAL2, ST3GAL4, ST6GALNAC4, ST7, STARD13, STMN1, STOML1, STON1-GTF2A1L, SULT1C4, SYCN, SYNE1, SYNGR1, SYNJ2, SYNPO, TACC1, TAF1, TAL1, TAOK3, TAS2R40, TBC1D1, TBC1D14, TBC1D23, TBL1X, TCAP, TCEANC, TCF4, TCIRG1, TCN1, TEC, TESPA1, TEX9, THEM4, TIGD3, TINAGL1, TMBIM1, TMCC1, TMCC2, TMEM108, TMEM114, TMEM144, TMEM204, TMEM217, TMEM33, TMEM62, TMSB4X, TNFRSF1A, TNFRSF6B, TNFSF14, TNFSF4, TNIP1, TNK2, TNPO2, TOP1MT, TP53I3, TPK1, TPM3, TPRA1, TRAF3IP2, TREM1, TRIM24, TSFM, TSKU, TSPAN4, TUBA1B, TYRO3, UBAC1, UBALD2, UBASH3B, UBE2L3, UCK2, UFSP1, UGCG, UNC13D, USP21, USP47, USP48, USP50, USP7, VAMP5, VEPH1, VOPP1, VSIG4, WASL, WDFY4, WDR33, WDR88, YPEL2, ZAP70, ZBTB34, ZBTB35, ZBTB38, ZBTB48, ZC3HAV1L, ZEB2, ZGLP1, ZMIZ2, ZMYM1, ZMYND8, ZNF185, ZNF219, ZNF276, ZNF341, ZNF366, ZNF385A, ZNF395, ZNF438, ZNF496, ZNF512, ZNF69, ZNF77
Column: 41375_2025_2519_MOESM3_ESM.xlsx-ChIP_GATA2_Cluster_A-GeneName

Genes (448): AASDH, ABO, ACOT7, ACSBG1, ACTB, ACTC1, ACTG1, ACVR1B, ACVRL1, ADAMTS18, ADAR, AGPAT4, ALG1L2, ALX4, ANK1, ANK3, ANKRD35, ANTKMT, AP3M2, APBA2, APOC1, ARHGAP24, ARHGDIB, ARHGEF3, ARID5B, ARL4C, ARRDC2, ASB16, ATOH1, ATP6V0E2, ATP9B, AVPR2, BATF, BAZ2B, BCL2L13, BCOR, BIN2, BRD1, C17orf75, CACNA2D3, CACNB4, CACYBP, CALD1, CAMK2G, CARD11, CARHSP1, CBX5, CCDC127, CCDC88B, CCDC91, CCND3, CCR6, CCR7, CCR8, CCR9, CCSER2, CD2, CD226, CD4, CD47, CD52, CD53, CD8A, CDC16, CDKAL1, CDKL1, CELF1, CELF2, CELF3, CEP85L, CFAP251, CHD3, CLCN3, CLDN9, CLEC2D, CMKLR1, CMTM6, CNOT2, CNPY1, COA6, COCH, COL22A1, COL4A1, COLEC12, CORO2B, CPEB1, CPNE9, CRTAC1, CTBP2, CTNNA2, CTTNBP2, CXCL2, CXCR5, CXXC5, CXorf65, CYP2J2, CYTH1, DAB2IP, DCAKD, DCHS2, DCLRE1A, DDR1, DENND2D, DERL1, DGKA, DHFR, DIABLO, DLC1, DLX1, DMBX1, DMTN, DNAH8, DNAI2, DNAI4, DNAJA4, DNAJC6, DOCK9, DPF3, DSC3, DUSP2, DUSP5, EDN3, EEIG1, EFHB, EGFL7, EGLN3, EIF3H, ENTPD3, EPGN, ERG, ERMN, ETFB, EVL, EXOSC9, EZH1, FAM117B, FAM131B, FAM163B, FASLG, FAT1, FAT3, FBXO27, FCER2, FECH, FGF13, FHL2, FILIP1L, FMN1, FNDC1, FOXP1, FRMD4A, FRMPD2, FRZB, FSBP, FSD2, FTH1, FXYD2, GABRQ, GAL3ST4, GALNT6, GATA5, GBX2, GCNT1, GDF1, GGACT, GLS2, GOLGA3, GPR55, GPR68, GPX3, GRAP2, GRIA1, GSTM5, GSTO1, GTF3A, GUK1, H4C5, HIF1A, HINT3, HIVEP3, HOXB9, HPCAL1, HPGD, HPS5, HTR2A, IER5, IFFO2, IFITM3, IFNAR2, IFNGR2, IFRD1, IKZF1, IL10RA, IL15RA, IL17RE, IL18RAP, IL26, IL2RB, INSRR, IRF1, ISG20, ISL2, ISYNA1, ITM2A, ITPRIP, JAK1, KAZN, KCNN3, KCNS2, KCNT2, KDM5B, KIAA0513, KIAA1191, KRTCAP3, KSR1, LAIR1, LAT, LCA5, LEF1, LHCGR, LMO1, LRRN3, LTA, LZTFL1, MACROH2A1, MAPK13, MBOAT2, MFSD1, MGAT1, MICAL3, MID1IP1, MME, MOB3C, MRI1, MSS51, MTFP1, MTNR1A, MUC21, MYL12A, MYO16, MYT1, NDFIP1, NDRG4, NDUFA5, NFIA, NFIB, NFKBIZ, NFYC, NINJ2, NR3C1, NRIP3, NRXN3, NSFL1C, NSG1, NSUN6, NT5C2, NUAK1, NUP210, NUP210L, OCRL, OLFM2, OLIG3, OR9Q1, OSBPL9, OTUD4, OTUD5, OXNAD1, OXR1, OXTR, PAX6, PCDHGC5, PCOLCE2, PDE1B, PDE1C, PDE4B, PDE7A, PGAM1, PGK2, PGM3, PIK3CB, PIK3CD, PIK3R1, PLAGL1, PLCB4, PLD3, PLEKHG1, PLEKHG4, PLS1, POLL, PPARG, PPP1R14A, PPP1R17, PPP1R35, PRDM1, PRF1, PRKD1, PRR15, PRRC2B, PSMA1, PTPRC, PTTG1, PVRIG, PXN, PYGM, RAB11FIP4, RAB27A, RAB32, RABGAP1L, RAI14, RAPGEF1, RAPGEF4, RAPGEF5, RASSF10, RASSF5, RCHY1, RCOR3, RELN, REM2, REST, RGL4, RGS10, RHOH, RIN2, RINL, RNASE1, RNASE4, RNF144A, RNF175, RNF217, RNF220, RPP25, RPS6KC1, RSPH4A, SAMD14, SAMD3, SAMD4A, SCARF2, SEMA4B, SEPTIN9, SETBP1, SH2B3, SH2D1A, SH2D4B, SH3BP1, SH3GL3, SIRAL2, SLAMF6, SLC10A4, SLC12A4, SLC13A3, SLC1A5, SLC25A44, SLC32A1, SLC39A11, SLC44A2, SLC6A4, SLC7A1, SLC7A8, SLIT3, SMAP2, SMG6, SMPD3, SNPH, SNX13, SNX20, SOCS1, SORBS1, SORCS1, SP6, SPAG6, SPCS3, SSR3, ST6GALNAC1, STAP1, STAT1, STAU2, STEAP1B, STK3, SUPT7L, SUV39H1, TAC1, TACC1, TAF6, TANC2, TARS1, TBC1D7, TDRKH, TES, TESPA1, TEX264, TF, TFR2, TGOLN2, THRB, TJP1, TLE3, TMEM178A, TMEM229B, TNFAIP8, TNFSF10, TNPO1, TNRC6B, TOP1MT, TOX2, TPH2, TRAF3IP3, TRAF5, TREML2, TRIM2, TRIM58, TRIM69, TSPYL5, TTBK1, TUSC3, TXK, UBASH3A, UBE2E1, UBE2E3, UBE2L3, UBXN11, UCP2, UGT2B10, USP6NL, UTRN, UXS1, VAMP5, VMA22, VNN2, VOPP1, WBP1L, WNT2, YBEY, YPEL4, YPEL5, ZAP70, ZFAND6, ZFP36L1, ZNF12, ZNF253, ZNF385A, ZNF518B, ZNF608, ZNF611, ZNF618, ZNF644, ZNF69, ZP3, ZSCAN31
Column: 41375_2025_2519_MOESM3_ESM.xlsx-ChIP_GATA2_Cluster_B-GeneName

Genes (783): AARD, ABCD2, ACADL, ACSBG1, ACSM6, ACVRL1, ADAM7, ADAMTS13, ADAMTSL2, ADAR, ADH1A, ADHFE1, AIM2, AKR1B10, AKR1C1, ALDH3B1, ALG10, ALKBH1, ALPK3, ALS2CL, AMPH, AMY2A, ANKMY1, ANKRD26, ANO1, APEH, APOL3, ARFGEF2, ARGLU1, ARHGAP19, ARHGAP28, ARHGAP32, ARHGEF11, ARHGEF26, ARL17A, ARL6IP5, ARPP21, ASB18, ASCL2, ASXL3, ATG16L1, ATG3, ATP10B, BACC1, BCAR3, BCKDK, BCL7C, BEX3, BLID, BLOC1S4, BLOC1S5, BMAL2, BRDT, BRI3BP, BTBD18, C19orf81, C1QTNF7, C1orf146, C21orf91, C22orf39, C22orf42, C5orf15, CA10, CABYR, CADM3, CAMK2B, CAMK2G, CAMP, CAPZA3, CASQ2, CCDC127, CCDC175, CCDC177, CCDC196, CCDC40, CCDC70, CCDC91, CCL3, CCL5, CCNB3, CCNL1, CCR5, CCSER1, CCT8L2, CD160, CD1B, CD1D, CD33, CD3D, CD63, CD70, CDC14C, CDH23, CEP128, CES5A, CFAP107, CFAP144, CFAP92, CFLAR, CGRRF1, CHAMP1, CHLSN, CHML, CHODL, CHRNA3, CHTF8, CLEC16A, CLEC4E, CLN5, CLPSL2, CLTCL1, CLVS1, CMTM5, CNST, CNTN5, CNTNAP2, COG1, COG8, COL17A1, COL4A1, COL9A1, COMMD7, COQ8B, CORO7, COXFA4L3, CPA2, CPD, CPLANE2, CPNE4, CREB5, CREBZF, CRHR2, CRISP1, CRISPLD1, CRP, CRYGA, CTNNA2, CTSF, CTU2, CUL4A, CUTA, CXCL14, CXCR6, CYP11A1, CYP1A2, CYP3A5, DBNDD2, DBT, DCAF12L2, DCAF16, DCLK1, DDX4, DENND1B, DES, DGCR2, DGCR8, DHFR, DIABLO, DIO3, DISP1, DLEC1, DLG2, DNAI2, DNAJA4, DNAJB14, DNASE2B, DOCK1, DPM3, DPP10, DPP6, DPPA3, DSG3, DSG4, DTHD1, DTNA, DTX3L, DTYMK, DUS1L, DXO, EDDM3B, EDNRA, EEF1B2, EGFL6, EGLN3, EHD4, ELAVL2, ENTREP1, EPO, EPOP, EPPIN, EPSTI1, ERFE, ERG, ERGIC1, ERI1, EXOC1, FABP12, FAM163B, FAM170B, FAM219A, FAM43A, FAM50B, FAP, FASLG, FASTKD3, FBN2, FBXL22, FBXO17, FBXO28, FBXO3, FDCSP, FERMT1, FEV, FGF1, FGG, FMO1, FOXB1, FOXI1, FOXN2, FOXS1, FPR1, FUCA2, FUOM, FURIN, GABARAPL1, GABRG3, GAD2, GALNT11, GALNT5, GARIN3, GARIN5B, GATAD2B, GBX2, GC, GCNT1, GCSAML, GDPD1, GDPD4, GET1, GGACT, GHITM, GHR, GINS2, GLDN, GLRA1, GLS2, GNAS, GNG4, GPHRB, GPM6A, GPR142, GPR62, GPT, GPX4, GRIK3, GRK4, GRXCR1, GSTO2, GTF2A1L, GUCD1, H2AC1, H2BC14, H2BW2, H3C12, HACE1, HARS2, HBB, HBE1, HDDC2, HDDC3, HEATR5A, HECW2, HERC2, HHLA2, HIBCH, HIVEP3, HNF4G, HNRNPF, HOXA3, HOXD8, HSBP1L1, HSD3B2, HSPA8, HTR6, HYCC1, IAH1, IBTK, IDI1, IFI16, IFITM1, IFNG, IFNL4, IFTAP, IGFL1, IGSF10, IGSF23, IKZF3, IL12A, IL13RA2, IL18BP, IL21, IL26, IL2RB, IL32, IL38, IL5, IMPG1, INSC, INSYN2A, INTS14, IQSEC1, ITPRID1, IVL, IZUMO2, IZUMO4, JCAD, JRK, KALRN, KCNA6, KCNAB1, KCNC2, KCNE1, KCNG2, KCNJ15, KCNJ16, KCNJ6, KCNK2, KCNN4, KHDC3L, KHNYN, KIAA1217, KIAA1755, KIF2A, KLF11, KLHDC7A, KLHL13, KLK12, KRT77, KRT85, KRTAP1-5, KRTAP10-4, KRTAP19-1, KRTAP19-5, KRTAP19-6, KRTAP19-8, KRTAP20-2, KRTAP6-1, KY, L3MBTL4, LAIR2, LAMA1, LAP3, LBX2, LCA5, LCE2D, LGALS1, LILRA1, LIM2, LIME1, LINC02210-CRHR1, LMO7, LONRF2, LRIT2, LRRC19, LRRFIP1, LRRFIP2, LSM3, LSP1, LTB, LTB4R, LTN1, LTO1, LUC7L3, LUM, MAB21L4, MAGEB18, MAK, MAL2, MALSU1, MALT1, MARCHF10, MAST4, MATR3, MBOAT1, MCF2, MCHR2, MCM3, MCM4, MEOX1, MEPE, MEST, MFAP5, MIDEAS, MITF, MKLN1, MLIP, MMP20, MRI1, MRM3, MRPL4, MRRF, MS4A13, MS4A6E, MSL1, MST1, MT2A, MTHFS, MTUS2, MYL12A, MYO16, MZF1, NAALADL2, NAMPT, NANOS2, NAP1L5, NAV1, NCAM2, NDFIP1, NDUFAF4, NDUFB4, NEUROG1, NFAM1, NFYC, NIBAN1, NKAPD1, NKG7, NKX6-2, NLRC5, NLRP4, NMRK1, NMT1, NOLC1, NPAP1, NPTN, NRG1, NRP2, NSUN5, NSUN6, NT5C3B, NTRK1, NUP107, NUP43, OC90, ODAD2, ODF4, OPRM1, OR10T2, OR1L4, OR1N1, OR2AG1, OR2F1, OR2T12, OR2T4, OR4D6, OR4S2, OR51B4, OR51G1, OR51L1, OR51T1, OR52B2, OR52E8, OR52I2, OR52N1, OR56A3, OR5A1, OR5P3, OR6N2, OR8D2, OR8D4, ORAI1, OSBP2, OSBPL1A, OTUD5, OTUD6A, PANK4, PAPPA, PBOV1, PBX2, PCBP1, PCDH8, PCDHA11, PCDHB3, PCDHB6, PCDHGA12, PCDHGA4, PCDHGA6, PCDHGB5, PCED1B, PDE1B, PDE1C, PDE6B, PDYN, PDZRN4, PEDS1, PELI1, PER3, PEX10, PEX2, PGAM1, PGBD2, PHYHIPL, PI3, PI4K2B, PIBF1, PIK3C2G, PITPNM3, PITX2, PIWIL3, PLA2G2C, PLAAT4, PLAGL1, PLD6, PLGRKT, PLIN2, PLP2, PLXNA4, PMPCB, POC5, POLR2E, POM121L12, POTEG, POU2AF2, PPIE, PPM1A, PPP1R17, PPP2R5E, PPP6C, PPTC7, PRDX3, PRDX6, PRKD1, PRODH, PRR5L, PRSS55, PSCA, PSG4, PSMA6, PSMB8, PSMD12, PSMG2, PTCD2, PTP4A2, PTPRC, PTPRE, PTPRR, PTRHD1, PXN, RAB8B, RAD1, RAD23A, RAET1E, RALGDS, RAMP3, RAPGEF1, RAPGEF4, RASAL2, RASD1, RASL12, RASSF1, RASSF5, RBM17, RBM46, RBMXL2, RCC1, RCHY1, RESP18, RFPL4AL1, RFX8, RFXANK, RGS3, RGS7BP, RHAG, RHOU, RHOXF1, RHPN2, RIMOC1, RIMS4, RIOK3, RLIG1, RMDN2, RNF112, RNF13, RNF180, RNF183, ROBO1, ROS1, RPF2, RPLP2, RPS15, RPS3, RPTN, RRM2, RSBN1L, RTL1, RTN1, RTN2, RUNX1T1, RXRB, S100A10, S100A13, SAAL1, SAMD3, SATB1, SAXO1, SBNO2, SCGN, SCN11A, SDC2, SEC16A, SEL1L2, SEMA3E, SEMA4B, SERPINA9, SERPINB6, SERPINB7, SERPINE2, SET, SEZ6, SH3BP1, SH3BP2, SH3D19, SHANK3, SHCBP1L, SHISA6, SKA1, SLAIN1, SLC16A14, SLC1A5, SLC25A24, SLC26A7, SLC30A6, SLC32A1, SLC37A1, SLC38A1, SLC44A2, SLC44A5, SLC4A4, SLC6A8, SLC7A1, SLC7A8, SLC8A3, SLC8B1, SLCO1A2, SLCO1B3, SLF1, SLF2, SLMAP, SMAD2, SMAD3, SMG6, SMIM5, SMYD3, SNRNP35, SOX1, SOX6, SP110, SPACA3, SPAG7, SPATA16, SPATA17, SPATA2, SPECC1, SPEM1, SPIRE2, SPO11, SPOCK2, SPOCK3, SRRM2, ST6GAL2, STC1, STEAP2, STK35, STRIP1, SUB1, SYNDIG1, SYNDIG1L, SYT3, TAF1B, TAF1L, TAF7L, TAFA5, TAP1, TBCD, TBX18, TCEA1, TDRD1, TDRKH, TEDC1, TESPA1, TGIF2LY, TGM3, THAP10, THEMIS, THOC6, THRB, TIGIT, TKTL1, TKTL2, TLE5, TM4SF4, TMEM109, TMEM132B, TMEM135, TMEM151B, TMEM156, TMEM163, TMEM233, TMEM45B, TMEM80, TMIGD2, TNFAIP8, TNKS2, TNNT2, TNRC6B, TOM1L2, TOR3A, TP53AIP1, TRAF1, TRAF7, TRAPPC11, TRAPPC12, TRDN, TRIM15, TRIM4, TRIM41, TRIM62, TRIOBP, TRO, TSLIG3C, TTC39C, TUBB, UBA3, UBALD2, UBASH3A, UBE2M, UBE2U, UBQLNL, UCHL3, UGT1A6, UGT8, UNC13C, UPF3A, URB2, USP2, UTP4, VIP, VOPP1, VPS52, VSX1, VTCN1, VWDE, WDR4, WDTC1, WHRN, WWOX, XRCC6, ZBED2, ZBTB22, ZBTB32, ZDHHC16, ZFAND4, ZFAT, ZFP2, ZNF107, ZNF260, ZNF304, ZNF347, ZNF385B, ZNF391, ZNF404, ZNF479, ZNF492, ZNF527, ZNF581, ZNF638, ZNF667, ZNF704, ZNF709, ZNF821, ZNHIT1, ZPBP2, ZSCAN18, ZXDC
Column: 41375_2025_2519_MOESM3_ESM.xlsx-Hypomethylated_P3-GeneName

Genes (278): ABCC11, ACSBG1, ADAMDEC1, ADAMTS9, ADORA2A, AIMP1, ANG, APOL3, ARHGAP45, ARHGAP6, ARHGEF10, ARHGEF7, ARID5B, ARPIN, ASCL2, ASXL3, ATP2B1, ATP6V0C, ATP6V1C1, BLK, BTBD3, BTG1, BTLA, BTNL2, C3, CACNA2D3, CACNG2, CAPN7, CBLN1, CCDC152, CCDC178, CCDC69, CCER2, CCNA1, CCR7, CCR9, CD2, CD226, CD27, CD28, CD3G, CD79A, CDC25B, CDH2, CELF1, CERK, CHAMP1, CHI3L2, CHMP7, CLCN3, CLEC2D, CMC2, CNTN1, CNTNAP2, COL1A2, COL4A2, COL4A5, COX7A2, CRISPLD1, CTNNA2, CTXN1, CXCR3, CXCR5, CXCR6, CYB5B, CYTIP, DCAF12L2, DCLK3, DDR1, DEFB129, DENND2D, DIPK1A, DNAJA4, DNAJC2, DNAJC6, DUSP2, DYRK1A, EGFL7, ELFN1, ELOVL2, ENTPD3, EPHA5, ERVH48-1, ETFB, EXOC1, FAM117B, FASLG, FBN2, FILIP1L, FOXI2, FOXP1, FRZB, FSD2, FZD10, GALNT6, GALNTL6, GARIN3, GAS7, GCNT2, GIMAP1, GIMAP4, GLRA1, GLS2, GPC3, GPD2, GPER1, GRAMD2B, GRAP2, GRIN2B, GTF3C4, HAAO, HAPLN1, HDDC2, HHLA2, HIVEP3, HOXA5, HOXD8, HPCAL1, HSD11B1, HSD17B2, IKZF1, IL23A, IL32, INSYN2A, IQCN, IRF2BPL, ISG20, ITGAL, ITK, ITPKB, KCNA6, KCNIP4, KCNJ15, KCNK12, KCNK2, KDM5B, KIAA0513, KIAA1191, KLHL14, L3MBTL4, LCA5, LRAT, LRIG3, LTB, LY6G6D, LY86, LZTFL1, MAGI2, MARCHF11, MDGA2, METTL27, METTL9, MGAT4A, MICB, MID1IP1, MLNR, MMAA, MPDZ, MRI1, MTA3, MTMR1, MYL12A, MZF1, NCAM2, NDRG4, NEFM, NFIB, NKX6-2, NLRC5, NLRP6, NRDC, NRG1, NUAK1, NUP210, NXPH2, OPRK1, OR10T2, OR52J3, PCDHGB6, PDCD1, PDE1B, PELI1, PER3, PHYHIPL, PLP1, PPP1R14A, PPP6C, PRR5L, PSMC3, PTCRA, PTPRB, PTPRC, PTPRG, PUS10, RAB32, RAB43, RAG2, RALYL, RAPGEF1, RASEF, RASSF5, RCAN3, REST, RETNLB, RHOH, RIPOR2, RLIG1, RPL34, RTN4IP1, RUNX3, SAMD3, SATB1, SCML4, SDCBP2, SEMA4B, SEPTIN9, SET, SGMS2, SGTA, SHISA6, SHLD2, SLC32A1, SLC35F3, SLC38A1, SLC39A2, SLC6A11, SLC6A2, SNX13, SOX11, SP110, SRPK3, ST6GAL1, ST6GAL2, ST6GALNAC1, STAP1, STX18, SULT1C2, SUN1, SUV39H1, SVIL, SYT9, TACSTD2, TBCD, TCF15, TEKTL1, TESPA1, THAP1, THBS4, THRB, TLR5, TMEM132D, TMEM218, TMEM263, TMIGD2, TNRC6B, TOX2, TP53AIP1, TREML4, TRIML1, TRIOBP, TRPC6, TTC23, TWIST2, TXK, UBASH3A, UNC5C, VEGFC, ZAR1, ZC3H13, ZFP36, ZFP36L1, ZNF140, ZNF266, ZNF385D, ZNF492, ZNF611, ZNF667, ZNF875
Column: 41375_2025_2519_MOESM3_ESM.xlsx-Hypomethylated_P4-GeneName

Genes (72): ADAM18, ADAMTS2, ANO4, ARSA, ASF1A, B2M, BET1, CD180, CDC42EP3, CDH11, CDH2, CHD6, CLDN24, CNDP2, CREB5, CXCL14, CYSLTR2, DBNDD1, DNAJC6, EPS8L1, FCMR, FGFR2, FOLR3, FOXP1, GPR52, GPSM3, HERPUD2, HLA-A, HTR7, JPH3, KCNC2, KIF13B, KLHDC7A, KRT85, LRAT, LRRC58, MEOX1, NASP, NLRC5, NMUR2, NPFFR2, OPCML, PKP2, PLEC, PLEKHG4B, POM121L12, PRDX1, PRKACB, PSPC1, PTPRM, RASEF, RRM2, SAMD5, SDCBP2, SGCE, SGIP1, SHCBP1L, SLC16A7, SOCS1, SPRED2, STX2, SYK, TFPI2, TMTC1, TPRG1, TTF2, UCHL5, UNC80, YWHAE, ZMYND11, ZNF667, ZNF782
Column: 41375_2025_2519_MOESM3_ESM.xlsx-Hypomethylated_M-B-GeneName

Genes (65): ACSBG1, APOL3, ASCL2, ASXL3, CHAMP1, CNTNAP2, CRISPLD1, CTNNA2, CXCR6, DCAF12L2, DNAJA4, EXOC1, FASLG, FBN2, GARIN3, GLRA1, GLS2, HDDC2, HHLA2, HIVEP3, HOXD8, IL32, INSYN2A, KCNA6, KCNJ15, KCNK2, L3MBTL4, LCA5, LTB, MRI1, MYL12A, MZF1, NCAM2, NKX6-2, NLRC5, NRG1, OR10T2, PDE1B, PELI1, PER3, PHYHIPL, PPP6C, PRR5L, PTPRC, RAPGEF1, RASSF5, RLIG1, SAMD3, SATB1, SEMA4B, SET, SHISA6, SLC32A1, SLC38A1, SP110, ST6GAL2, TBCD, THRB, TMIGD2, TNRC6B, TP53AIP1, TRIOBP, UBASH3A, ZNF492, ZNF667
Column: 41375_2025_2519_MOESM3_ESM.xlsx-Hypomethylated_P3_P4-GeneName

Genes (459): AADAT, ABCB7, ABI3, ABLIM1, ACADVL, ACER3, ACTC1, ACVR1B, ADAR, ADD3, ADGRG1, ADH6, AGPAT4, AKNA, AKNAD1, ALDH1A2, ALPK2, AMY2A, ANKRD44, ANXA6, AP3M2, APBA2, APBB1, APOBR, APOL2, APPL2, ARHGAP30, ARHGAP31, ARHGAP32, ARHGDIB, ARHGEF38, ARPP21, ARRDC2, ASAP1, ATP9B, ATPAF1, BATF, BCL6, BCL9L, BCOR, BIN2, BIRC2, BMP4, BRD1, C18orf21, CACNB4, CALHM6, CAMK2G, CAMKK1, CARD11, CATSPERB, CBX5, CCDC59, CCDC88B, CCND3, CCNL1, CCR8, CD1B, CD1E, CD37, CD3D, CD40LG, CD47, CD7, CD96, CDC42SE1, CDK14, CDK5, CENPW, CEP85L, CFAP92, CHAMP1, CHD3, CHRNA3, CHRNA6, CHST11, CIDEA, CLCN7, CLEC12A, CLEC3A, CLIP4, CLXN, CMPK2, CNTF, COL4A1, COX4I1, CPD, CREB3L3, CRY1, CSTL1, CTLA4, CTU2, CXCL2, CYFIP2, CYTH1, DACH2, DBNDD2, DCAKD, DCDC2C, DCK, DDC, DIABLO, DIO3, DLGAP2, DNAJC17, DOCK1, DOCK10, DOK2, DPYSL2, DRICH1, DTX3, EEIG1, EFHB, EGLN3, EIF4G2, ELAVL2, EMB, EPGN, EPSTI1, ERMN, ESCO2, EVL, EXOSC9, FAM107B, FAM163B, FAT1, FBRS, FBXO47, FBXW7, FCHO1, FEZF1, FHL2, FMNL1, FOXN2, FOXN3, FXYD2, GAL3ST4, GBP1, GFM2, GGACT, GHR, GIMAP5, GIMAP7, GIMAP8, GNAI1, GNG2, GNGT2, GOLGA3, GPR15LG, GPR174, GPR18, GPR68, GRIA1, GRIA2, GSDMA, GSTO1, GTF2H1, GUK1, H4C16, HASPIN, HAVCR2, HFE, HIF1AN, HIF3A, HLA-E, HMHB1, HNF1B, HNRNPA0, HOXD1, HOXD11, HPGD, HRH1, HSPA4, HSPA8, HTR2B, ICE2, IFITM1, IFRD1, IKBKE, IL18RAP, IL1RAPL1, IL21R, IL2RG, IL7R, INAVA, IRAG2, ISM1, ITGB2, ITM2A, ITPRIP, IVL, IZUMO4, JAK1, JAML, JCHAIN, KAZN, KCNAB2, KCNK5, KCNN3, KCNT2, KCTD1, KCTD21, KHDRBS2, KLHL3, KLHL4, KLRD1, KPTN, KRTAP10-5, LAMA3, LAX1, LAYN, LCK, LCN10, LDLRAD4, LGALS3BP, LGALS8, LIG4, LIME1, LMO1, LRRC3C, LRRN3, LRRTM3, LRTOMT, LTA, LY6E, MAPK13, MARS2, MAST4, MB21D2, MBNL1, MED12, MFSD6, MIER1, MKX, MLH1, MOB4, MOSPD3, MS4A5, MSX2, MT2A, NAPSA, NCR2, NECTIN4, NEDD1, NEIL2, NFKBIL1, NHS, NIBAN1, NIN, NKX2-1, NOVA2, NUP210L, OR11G2, OR13C9, OR4K14, OR4K15, OR4N5, OR5AU1, OSBP, PA2G4, PARP10, PATL2, PBX2, PCDH18, PCDH19, PCDHA11, PCDHGA10, PCDHGB1, PCDHGB7, PCOLCE2, PDE4D, PDE7A, PECR, PGGHG, PI4K2B, PIM2, PITX2, PKD1L2, PLA2G1B, PLA2G2C, PLAAT2, PLEKHG7, PLPPR3, PNCK, POLR3GL, POTEG, POU2AF1, PPARGC1A, PPFIBP1, PPP1R18, PPP2R5A, PPP2R5E, PPWD1, PRDM1, PRELID3A, PRF1, PRKACB, PRR4, PRRC2B, PSMB8, PTPRCAP, PTPRO, PXN, PYGM, PYM1, RAB11FIP1, RAB18, RAB19, RABEPK, RABGAP1L, RAG1, RAI14, RBM5, RBMXL2, RELL2, RETREG1, RFC4, RFLNB, RGS10, RGS12, RGS3, RHEX, RINL, RNASE1, RNF166, RNF5, RORB, RORC, RPA3, RPF2, RPS3A, RSBN1, RTP5, RUFY3, S100A13, SALL1, SAMD14, SAMD4A, SAP30BP, SAXO1, SCARF2, SCRN3, SEPTIN1, SH2B3, SH2D1A, SH3BP1, SH3GL3, SH3KBP1, SH3PXD2A, SHBG, SIRPG, SIT1, SLC12A6, SLC16A1, SLC16A10, SLC39A11, SLC44A2, SLC5A4, SLC7A1, SLC7A11, SLC7A8, SLFN5, SLMAP, SMAD2, SMAD3, SMAP2, SMARCB1, SNPH, SORBS1, SPG11, SPOCK2, STAT1, STBD1, STK38, STMN3, STPG4, STX6, SUSD6, SYTL2, TACC1, TAF6, TAF8, TARS1, TC2N, TCEAL6, TES, TESPA1, TET3, TEX2, THEMIS, TIMM50, TIPARP, TIPE3, TIRAP, TMEM109, TMEM161B, TMEM177, TMEM184B, TMEM242, TMEM263, TMEM45B, TMEM79, TMPRSS3, TNFAIP8, TNFRSF25, TNFSF8, TNIP3, TOP1MT, TOR3A, TP73, TPH2, TPM3, TRAF5, TRAK1, TRAPPC11, TRAT1, TREML2, TRIM41, TRIM58, TRIM69, TTC13, TTC39C, TULP4, UBA3, UBE2D3, UBE2E1, UBXN11, UCHL5, UCP1, UNC80, UPF2, UPF3A, USP35, USP44, USP6NL, UTRN, UTS2B, VAMP5, VNN2, VPREB1, WDR4, WDR82, WRAP53, XPO5, YARS1, YPEL4, ZAP70, ZBED2, ZBTB26, ZBTB32, ZNF12, ZNF337, ZNF471, ZNF644, ZNF827, ZNF839, ZP3, ZSCAN18, ZYG11B
Column: 41375_2025_2519_MOESM3_ESM.xlsx-Hypomethylated_acquired_P4-GeneName

Paper: PMC11976269 (part 1 of 3)
